Paper: PMC7164624
Gene lists read by software from the paper's tables and supplementary files (Rummagene). Names were converted to human gene symbols, whatever the organism studied; row order is not kept.

Column: pone.0231450.s003.txt--Unnamed_1
Caption: the RNA sequencing data identified 1420 differentially expressed genes (DEGs) as HNRNPU target genes (**S3 List**)  DEGs_in_HNRNPU-KD.(TXT)  Click here for additional data file
Genes (1375): A2M, ABCA1, ABCC10, ABCC3, ABCC9, ABHD18, ABHD2, ABT1, ACADL, ACOT8, ACSL3, ACSL4, ACSS2, ACTA2, ACTR1A, ACTR2, ACTR3B, ADAM10, ADAM12, ADAM17, ADAMTS1, ADAT1, ADD1, ADGRD1, ADI1, ADNP2, ADORA2A, ADPGK, ADRA2A, ADSS2, AFDN, AFF1, AGGF1, AGO1, AHI1, AHSA1, AJUBA, AKAP13, AKR1A1, ALAS1, ALDH1A3, ALDH1B1, ALDH5A1, ALDH7A1, AMDHD2, AMIGO2, ANAPC7, ANKH, ANKRD18B, ANKRD40, ANKS1A, ANO4, ANO6, ANXA2, ANXA3, ANXA5, APEX1, APH1A, APLP2, APMAP, AREG, ARF6, ARFGEF1, ARGLU1, ARHGAP17, ARHGAP21, ARL6IP1, ARMC5, ARNT, ARSB, ARSJ, ASAP1, ASAP2, ASPH, ATF3, ATF4, ATP11C, ATP13A3, ATP2B1, ATP5F1A, ATP5F1E, ATP5MG, ATP5MJ, ATP6V0A1, ATP6V0D1, ATPSCKMT, ATXN10, B4GALT1, B4GALT2, B4GALT7, BACH2, BAG2, BAG3, BAG5, BAG6, BAHD1, BANF1, BASP1, BCL2L1, BCL2L13, BICRA, BIRC3, BIVM, BIVM-ERCC5, BLMH, BLTP3A, BMAL2, BMF, BMP6, BMPR1A, BMPR2, BNIP2, BNIP3L, BOD1, BORCS8, BRCA1, BRD3OS, BRD8, BRD9, BTBD1, BTN2A2, BTN3A3, BUB1B, BZW1, BZW2, C1GALT1C1, C1S, C1orf198, C1orf50, C2CD4A, C2CD5, C3, C4orf46, C5, C5orf22, CA12, CACHD1, CACNA2D3, CADM1, CALCOCO1, CALM3, CALR, CAPN2, CAPZB, CARNMT1, CASP8AP2, CAST, CASTOR2, CBLB, CBX2, CCAR1, CCDC124, CCDC126, CCDC150, CCDC18, CCDC186, CCDC59, CCDC6, CCDC88C, CCL2, CCL7, CCL8, CCN1, CCN2, CCN4, CCNB1, CCNE2, CCNG2, CCNH, CCNO, CCNY, CCT3, CD24, CD44, CD55, CD59, CD83, CDC14B, CDC23, CDC25A, CDC25B, CDC27, CDC6, CDH15, CDK11B, CDK17, CDKL5, CEBPG, CEMIP2, CENPW, CEP170, CEP70, CFAP97, CFLAR, CGGBP1, CHAF1B, CHD1L, CHD2, CHD9, CHI3L1, CHKA, CHMP3, CHP1, CHRNA9, CHSY1, CHTF8, CIP2A, CIZ1, CKAP2L, CKS1B, CLDN1, CLEC16A, CLN5, CLPB, CLU, CNNM2, CNNM4, CNOT9, CNPPD1, COA7, COG1, COL14A1, COL15A1, COL25A1, COL4A4, COL6A1, COL6A3, COMMD3, COMMD5, COMMD7, COMMD9, COPB2, COPG1, COPRS, COQ2, COX20, COX6A1, COX7C, CPA4, CPAP, CPLANE1, CPS1, CREB3L2, CRIM1, CRISPLD2, CRK, CRTAP, CRY2, CS, CSE1L, CSGALNACT1, CSNK2B, CSRP2, CTAGE4, CTNNA1, CTNNAL1, CTNNB1, CTTNBP2, CUTA, CXCL1, CXCR4, CYB5B, CYBRD1, CYLD, CYP1B1, CYP20A1, CYP24A1, CYP4F11, CYREN, DAB2, DAD1, DAP3, DBN1, DBNDD2, DCAF12, DCLK1, DCTN1, DCTN2, DCUN1D1, DCUN1D3, DCXR, DDIT3, DDX19A, DDX31, DDX42, DDX47, DDX52, DDX59, DDX60, DDX60L, DECR1, DENND3, DENND5A, DEPDC1, DEPDC7, DESI2, DHFR2, DHTKD1, DHX16, DHX37, DIP2B, DIPK2A, DLL3, DMXL1, DNAJB1, DNAJB11, DNAJB14, DNAJB9, DNAJC10, DNAJC11, DNAJC16, DNAJC3, DNASE1, DND1, DNMT1, DOCK5, DOLPP1, DPY19L3, DPYSL3, DRAM1, DTWD1, DUSP4, DYNC1LI1, DYNC2I1, DYNLL1, ECHS1, EDEM1, EDIL3, EEF1G, EEF2, EFEMP1, EFNB2, EFR3A, EFTUD2, EGFR, EGLN1, EGR1, EHBP1, EID1, EID2, EIF1AX, EIF2AK3, EIF2B1, EIF3B, EIF3F, EIF3L, EIF4A2, EIF4A3, EIF4E, EIF5, ELAC2, ELOF1, ELOVL5, ELOVL7, EML4, EMP2, ENAH, ENTPD4, ENTPD7, ENTREP1, EPGN, EPHA7, ERCC4, ERCC5, ERCC6L2, EREG, ERLIN1, ERLIN2, ERO1A, ERRFI1, ESD, ETAA1, ETV6, EXOG, EXOSC2, EZR, F2R, F3, FAH, FAM107B, FAM111A, FAM111B, FAM114A1, FAM131A, FAM133A, FAM13A, FAM204A, FAM222B, FAM234A, FAM241A, FAM53C, FAS, FBL, FBLIM1, FBLN5, FBLN7, FBRSL1, FBXL19, FBXL4, FBXO36, FBXO4, FBXW11, FECH, FEN1, FER, FGD6, FGF11, FGF2, FGFR4, FHIP2A, FIP1L1, FITM2, FIZ1, FKBP14, FKBP2, FKBP4, FKBP9, FKTN, FLNC, FN1, FNDC3A, FOXC1, FOXF2, FOXQ1, FRAS1, FSTL1, FUBP3, FUT4, FZD5, G0S2, GADD45A, GALE, GALNT1, GALNT3, GAPVD1, GATAD2B, GBP3, GCLC, GCLM, GCNT1, GDA, GFPT2, GGA1, GHITM, GINS4, GK, GLB1L, GLE1, GLI2, GLI3, GLIPR1, GLOD4, GLP2R, GLRX, GLRX3, GLT8D2, GLUL, GNB5, GNG12, GNG4, GNG5, GNPDA1, GOLGA8O, GOLIM4, GOLM1, GOLM2, GORASP1, GOT2, GPALPP1, GPD1L, GPNMB, GPR137B, GPR155, GPR173, GPT2, GRAMD1B, GREM1, GSTM3, GTF2A1, GTF2H5, GTPBP4, GYG1, H1-0, H1-2, H2BC12, H2BC21, H2BC5, HBEGF, HCFC2, HCN3, HDGF, HDGFL3, HDLBP, HEATR3, HERC6, HERPUD1, HES1, HEXA, HGSNAT, HHAT, HIBADH, HIP1, HIPK2, HLA-C, HLA-DPB1, HMGA2, HMGN1, HNRNPD, HNRNPH1, HNRNPK, HNRNPU, HP1BP3, HPD, HS2ST1, HSBP1, HSD17B10, HSD17B12, HSD17B4, HSPA13, HSPA1A, HSPA1B, HSPA5, HTATIP2, HTRA1, HYAL1, HYOU1, IDH3B, IDI1, IDNK, IFI44L, IFIT3, IFNAR1, IFT80, IGF1R, IGF2BP1, IGFBP3, IKBIP, IKZF5, IL13RA1, IL1B, IL1R1, IL24, IL6, IL7R, IMPACT, INA, INO80C, INSIG1, INSIG2, INTS8, INTS9, INVS, IPPK, IQCB1, IQGAP1, IQGAP2, ISG20, ISG20L2, ITCH, ITGA2, ITGB3, ITGBL1, ITPR1, ITPRIPL2, IVNS1ABP, JADE2, JAGN1, JAZF1, JMJD6, KBTBD2, KCTD1, KCTD17, KCTD2, KCTD20, KDSR, KHDC4, KIAA0040, KIAA1217, KIF14, KIF23, KIZ, KLF13, KLHL28, KLHL29, KNTC1, KRABD4, KRCC1, KRI1, KRT8, KYNU, LACC1, LAMA3, LAMA4, LAMB1, LAMC1, LANCL1, LANCL2, LARGE2, LASP1, LBR, LCA5, LCLAT1, LENG9, LIMCH1, LIMD1, LITAF, LMBRD1, LMBRD2, LONP1, LOX, LPCAT4, LPGAT1, LPL, LPP, LRIG2, LRP11, LRP8, LSM6, LTBP1, LYPLAL1, LYRM2, LYST, LZTS2, M6PR, MAGT1, MAL2, MALL, MAMDC2, MAML2, MAN2A1, MANF, MAP1S, MAP3K20, MAP3K6, MAP3K7, MAP3K8, MAP7, MAPK1IP1L, MAPK8, MAPK8IP2, MAPK9, MAPKAPK2, MARK2, MARS2, MAT2A, MATN2, MAX, MBNL1, MBNL2, MBTD1, MBTPS1, MBTPS2, MC1R, MCL1, MCM6, MCMBP, MDH1, MED10, MED21, MED8, MEDAG, MEGF9, MESD, MET, METTL14, METTL3, MEX3B, MGMT, MGST1, MICALL2, MICB, MIGA1, MIMS1, MIOS, MIS12, MLEC, MLLT10, MLX, MMGT1, MOB3B, MOB4, MOCOS, MPDZ, MPHOSPH9, MPZL1, MR1, MRPL28, MRPL34, MRPL44, MRPL57, MRPS30, MRRF, MRTO4, MSL1, MSRB2, MTCH2, MTCL1, MTCL2, MTF1, MTMR3, MTOR, MTRR, MTSS1, MTUS1, MX1, MYC, MYD88, MYG1, MYL12A, MYLK3, MYO10, MYO9A, MYOCD, MYOF, N4BP2, NAA50, NAE1, NAGPA, NAIP, NAPEPLD, NAT10, NAT9, NAV3, NBEAL1, NBN, NBPF15, NBPF8, NCAPD2, NCAPD3, NCAPG, NCDN, NCEH1, NCR3LG1, NDC80, NDE1, NDRG3, NDUFAF3, NECAB1, NELL2, NEMF, NEMP2, NENF, NFX1, NFXL1, NHP2, NIPA1, NIPAL4, NIPBL, NIPSNAP2, NISCH, NKIRAS2, NKTR, NKX3-1, NLRP1, NME1, NME2, NMNAT1, NMRK1, NOA1, NOG, NOL6, NOP2, NOP9, NOXO1, NPC1, NPC2, NPEPPS, NPNT, NQO2, NR2C2, NR2F2, NR3C1, NR3C2, NR4A2, NR6A1, NRBP1, NRCAM, NRGN, NRP1, NT5C3A, NT5E, NUAK1, NUCB2, NUF2, NUP58, NXPE3, OAS1, OAS3, ODF2, ODF2L, OGFOD3, OLFML2A, OLR1, ORC2, ORC5, OS9, OSBP, OSBPL2, OSBPL5, OSMR, OSTF1, OXSR1, P4HA3, PAFAH1B1, PAICS, PAIP2, PAK1, PANK2, PAPPA, PAQR3, PARP1, PARVA, PBK, PCDH7, PCGF1, PCID2, PCMTD2, PCSK1, PCTP, PCYOX1, PDCD2L, PDCD6, PDE12, PDE2A, PDE3A, PDE4A, PDE4B, PDE4D, PDE5A, PDE7B, PDGFA, PDIA3, PDIA6, PDK1, PDZD2, PEBP1, PEF1, PELO, PERP, PEX19, PEX6, PFKFB3, PFN2, PGAM5, PGK1, PGM2, PGM3, PHACTR2, PHB1, PHB2, PHF8, PHKB, PHLDA1, PHLPP1, PHYHD1, PI4K2B, PI4KB, PIEZO2, PIGA, PIGN, PIGV, PIK3CB, PIK3R3, PIMREG, PIN1, PINX1, PIP5K1A, PITPNC1, PITRM1, PJA2, PKIA, PLA2G4A, PLAGL1, PLAT, PLCB1, PLCG1, PLCL1, PLD6, PLEKHH1, PLK2, PLOD2, PLPBP, PLXDC2, PLXNA2, PMP22, PMPCA, PMS1, PNPLA8, POGK, POGLUT3, POLE3, POLH, POLR1D, POLR1G, POT1, POU6F1, PPA2, PPAN-P2RY11, PPAT, PPM1H, PPOX, PPP1R10, PPP1R12B, PPP1R15A, PPP1R3C, PPP2R1B, PPP2R2B, PPP5C, PRAME, PRDM4, PREB, PRELID1, PRELID3B, PRKAA1, PRKDC, PRMT6, PROSER1, PRPF31, PRR22, PRUNE2, PSAT1, PSMB1, PSMB2, PSMD8, PSME3, PSME3IP1, PSMG1, PSMG4, PTBP2, PTDSS1, PTK2, PTP4A1, PTP4A2, PTPMT1, PTPN1, PTPRF, PTPRR, PTRHD1, PTTG1, PXDC1, R3HDM1, RAB11B, RAB12, RAB14, RAB20, RAB23, RAB27B, RAB30, RAB31, RAB40C, RAB42, RAB7A, RABL3, RAC1, RAD54L, RAD54L2, RAE1, RAF1, RANBP9, RAP1A, RAP2B, RAP2C, RAPH1, RARRES1, RASA2, RAVER2, RBBP7, RBBP8, RBFOX2, RBL2, RBM22, RBP1, RBPJ, RCAN1, RCN1, RCOR1, RECQL, RFC1, RFK, RFT1, RGMB, RHBDF1, RHNO1, RICTOR, RIGI, RMDN3, RMI2, RNASEH1, RNF10, RNF113A, RNF114, RNF146, RNF149, RNF169, RNF182, RNF19B, RNF25, RNF38, RNFT2, ROBO1, RPIA, RPL10A, RPL13A, RPL31, RPL34, RPL36A, RPL37A, RPL38, RPL4, RPL7A, RPP25, RPS11, RPS13, RPS14, RPS23, RPS26, RPS27A, RPS3, RPS4X, RPS8, RRAGC, RRBP1, RRM1, RRM2, RRN3, RRP1, RSBN1L, RSPO3, RSRC1, RSU1, RTTN, RUNDC1, RUVBL2, RXRB, S1PR3, SAE1, SAFB2, SAMHD1, SARAF, SAT1, SCAF11, SCAF8, SCEL, SCFD2, SCG5, SCML2, SCO1, SCRN1, SDC4, SDCBP, SDHD, SEC23A, SEC24A, SEL1L, SELENOS, SELENOT, SEMA3C, SERPINB1, SERPINB5, SERPINB6, SERPINE1, SERPINE2, SESN3, SETD6, SETX, SH2B1, SH3BP4, SH3D19, SHROOM3, SIRAL2, SIX1, SKIL, SLC11A2, SLC16A6, SLC18B1, SLC19A2, SLC1A4, SLC20A1, SLC22A3, SLC25A12, SLC26A2, SLC27A2, SLC27A5, SLC29A1, SLC2A3, SLC30A3, SLC30A5, SLC31A2, SLC35B4, SLC35D2, SLC39A10, SLC39A8, SLC46A1, SLC9A1, SLC9A2, SLC9D1, SLF1, SLITRK5, SLPI, SLU7, SMAD3, SMAD4, SMARCB1, SMARCE1, SMCR8, SMOC1, SMURF1, SNAP25, SNCG, SNRNP200, SNX12, SNX27, SNX4, SNX6, SNX9, SOAT1, SOCS6, SOD2, SOX9, SPARCL1, SPATS2L, SPDL1, SPEF2, SPEN, SPG7, SPICE1, SPINK6, SPOCK1, SPRING1, SPRY3, SPRY4, SPRYD4, SQLE, SQOR, SRD5A1, SREK1IP1, SRPK1, SRPX, SRRM1, SRSF5, SRSF6, SSR1, SSTR1, ST7, STAC, STARD4, STC2, STIL, STK17A, STT3A, STX16, STX6, STX7, STX8, STXBP3, SUCLG2, SUGP2, SULT1A3, SULT1A4, SUMO2, SUN1, SUPT6H, SUPV3L1, SYS1, SYT12, SYT7, TAF1B, TANK, TASOR, TASOR2, TBC1D31, TBC1D4, TBCB, TBCE, TBPL1, TCEAL3, TCF12, TCF7L2, TCIM, TEAD1, TFB2M, TFEB, TFPI, TGFB3, TGM2, THAP4, THAP5, THBS1, THOC1, THSD4, THUMPD2, TIMM13, TIMM22, TIMM8A, TIMP3, TLR4, TM4SF1, TM7SF3, TM9SF3, TMCC1, TMCO4, TMED5, TMED7-TICAM2, TMED8, TMEM106B, TMEM117, TMEM154, TMEM170A, TMEM181, TMEM192, TMEM209, TMEM223, TMEM230, TMEM237, TMEM41B, TMEM43, TMEM50A, TMEM50B, TMEM64, TMEM9B, TMPO, TMTC1, TNFRSF11B, TNIP1, TNPO3, TNRC6A, TOMM20, TOP2A, TOR1AIP1, TOX, TPM3, TPMT, TPP2, TPX2, TRAF3, TRANK1, TRIB1, TRIM13, TRIM16, TRIM23, TRIM25, TRIP10, TRNT1, TROAP, TSC22D1, TSLIG3A, TSPAN3, TSPYL2, TSR1, TTC17, TTC19, TTLL7, TUB, TUBA1A, TWF2, TWIST1, TWSG1, TXNDC12, TXNRD3, TYW2, UBA6, UBAP2L, UBE2E1, UBE2E2, UBE2H, UBE2T, UBE2V1, UBE4A, UBFD1, UBIAD1, UBL3, UBP1, UBR3, UBR5, UBR7, UFL1, UGCG, UGDH, UGGT1, UGGT2, UGT8, UNC13A, UNC13B, UPF3A, UQCC1, UQCR10, UROD, UROS, USO1, USP11, USP13, USP37, USP39, USP45, UXS1, VAV2, VCL, VCP, VDAC2, VEGFA, VGF, VGLL3, VHL, VIPR1, VIRMA, VPS26C, VPS33A, VPS52, WARS1, WASL, WBP1L, WDR45B, WDR5, WDR53, WDR54, WIPF1, WIPI1, WNT10B, WNT5A, XIRP1, XRN1, XRRA1, XYLB, YES1, YIPF6, YME1L1, YTHDF3, YWHAB, YWHAG, ZBED1, ZBTB37, ZBTB38, ZBTB41, ZCCHC2, ZCCHC3, ZCCHC9, ZCRB1, ZDBF2, ZDHHC20, ZDHHC9, ZFP36L2, ZFTA, ZFYVE21, ZGRF1, ZKSCAN1, ZNF114, ZNF133, ZNF136, ZNF146, ZNF22, ZNF260, ZNF264, ZNF266, ZNF267, ZNF302, ZNF341, ZNF37A, ZNF521, ZNF532, ZNF548, ZNF575, ZNF669, ZNF674, ZNF713, ZNF714, ZNF747, ZNF770, ZNF814, ZNF830, ZNF84, ZNF841, ZNF845, ZNRF3, ZRANB2, ZSCAN2
